Paper: PMC6558914
Gene lists read by software from the paper's tables and supplementary files (Rummagene). Names were converted to human gene symbols, whatever the organism studied; row order is not kept.

Column: 12935_2019_871_MOESM1_ESM.docx-1-Protein_symbol
Caption: genes co-expressed with JAG2 were analyzed. When JAG2 was overexpressed or knocked down in HCT**1**  Additional file 1: Table S1. Patients characteristics. Table S2. Mass spectrometry analysis of proteins co-expressed with JAG2 in HCT116 cells. Table S3. Summary of cell characteristics. Figure S1. A The expression of PRAF2 in different stages of colorectal cancer was analyzed by UALCAN database; B Kaplan-Meier survival plots demonstrating that high PRAF2 expression levels correlated with worse overall survival (OS) in colorectal cancer patients (n = 597) from PROTEINATLAS database. Figure S2. The presence of E-cadherin mutations and polymorphisms in HT29 cells
Genes (16): ATG4B, CERT1, DDX39A, DIAPH2, DPY19L1, KIF1B, LNPK, POLR2G, PRAF2, PTPN12, RBM33, RGPD4, RPL37, TMEM223, VKORC1, ZNF593
